Paper: PMC3897957
Gene lists read by software from the paper's tables and supplementary files (Rummagene). Names were converted to human gene symbols, whatever the organism studied; row order is not kept.

Column: srep03807.nxml--Gene
Caption: specific deletion and 3 somatic deletions with different breakpoints in the PFC and cerebellum (**Table 1**)  Validated somatic deletions in brain DNA in this studyMIR548N,PRKRABOD1CBX3MRPL42BCLAF1TYRO3TDGIntergenicSUCLG2
Genes (7): BCLAF1, BOD1, CBX3, MRPL42, SUCLG2, TDG, TYRO3
